Paper: PMC9872407 (part 1 of 2)
Gene lists read by software from the paper's tables and supplementary files (Rummagene). Names were converted to human gene symbols, whatever the organism studied; row order is not kept.

Column: 13059_2023_2862_MOESM2_ESM.xlsx-table_1_DF_target_category-YTHDF1
Caption: Additional file 2. It contains all processed data that was used to plot all the figures in this manuscript and YTHDF target definitions
Genes (1278): A4GALT, AARS1, AARS2, ABCA2, ABCC1, ABCC4, ABHD15, ABL1, ABL2, ABR, ABTB2, ACACA, ACVR1, ACVR2B, ADAM10, ADAR, ADARB1, ADCY3, ADCY6, ADCY7, ADCY9, ADGRA2, ADGRA3, ADGRL1, ADNP, ADRA2C, AFAP1, AFF1, AFF4, AGAP1, AGTPBP1, AHDC1, AHNAK, AHNAK2, AHRR, AKAP1, AKAP11, AKAP13, ALDH1B1, ALG11, ALG2, ALKBH4, ALMS1, AMBRA1, AMIGO1, AMMECR1L, AMOTL1, AMOTL2, ANAPC1, ANKFY1, ANKHD1, ANKLE2, ANKRD11, ANKRD17, ANKRD28, ANKRD33B, ANKRD52, ANKS6, ANO6, AP1G1, AP2B1, AP5B1, APBB2, APC, APOLD1, AQR, ARAP3, ARFGAP1, ARFGEF2, ARFGEF3, ARHGAP21, ARHGAP23, ARHGAP29, ARHGAP31, ARHGAP32, ARHGAP35, ARHGAP5, ARHGEF12, ARHGEF7, ARID1A, ARID1B, ARID2, ARID5B, ARSG, ASB1, ASB13, ASB6, ASH1L, ASXL1, ASXL2, ATMIN, ATOSA, ATP11A, ATP1A1, ATP2A2, ATP2B1, ATP9A, ATRN, ATRX, ATXN1L, B3GALT6, B3GNT2, B3GNT9, BAHD1, BAZ2A, BCAR1, BCL2, BCL7A, BCL9, BCL9L, BCOR, BCR, BDNF, BEND3, BICD1, BIRC6, BLTP2, BLTP3A, BMPR2, BNC2, BOD1L1, BPTF, BRCA1, BRD1, BRD3, BRF1, BRPF1, BTAF1, BTBD3, BTBD7, BTN3A1, BTN3A2, C10orf88, C12orf43, C14orf119, C19orf12, C1RL, C2CD2, C6orf89, CABIN1, CABLES1, CABLES2, CACNA2D1, CAMKK1, CAMSAP1, CAMSAP2, CAND1, CANT1, CASK, CASKIN2, CBFA2T2, CBL, CBX2, CBX4, CBX6, CCDC127, CCNF, CCNJL, CCNT1, CCNT2, CDAN1, CDC42BPA, CDC42BPB, CDC42EP3, CDK12, CDK13, CDKL5, CDYL, CDYL2, CEBPA, CEBPZ, CELSR1, CELSR2, CELSR3, CEMIP2, CENPF, CENPO, CEP170, CEP192, CEP250, CEP295, CEP350, CHAC1, CHAF1A, CHD4, CHD6, CHD7, CHD8, CHD9, CHML, CHMP7, CHPF2, CHRNA9, CHST10, CHST14, CHST15, CHST3, CHSY1, CIC, CILP, CKAP5, CLASP2, CLCN4, CLEC16A, CLIP2, CLN8, CLP1, CLSPN, CLTC, CNNM2, CNNM4, CNOT1, CNST, COL7A1, CPD, CPLANE1, CPS1, CPT2, CRAMP1, CREBBP, CRIM1, CRTC3, CSF1, CSGALNACT1, CSRNP1, CSTF1, CSTF2T, CTDP1, CTIF, CTNNA1, CTNNB1, CTNND1, CTTNBP2NL, CUL9, CUX1, CYBC1, CYFIP1, CYREN, DAB2IP, DACT1, DAG1, DAGLB, DCAF1, DCAF5, DCBLD1, DCLRE1A, DCLRE1B, DCLRE1C, DCP2, DDHD1, DDX28, DDX54, DENND4B, DENND5A, DENND5B, DGCR8, DGKD, DGKH, DHTKD1, DHX30, DHX33, DHX57, DHX9, DIAPH1, DIDO1, DIP2B, DIPK1A, DISP1, DIXDC1, DLG5, DLX4, DMXL1, DNAJC5, DNMBP, DOCK5, DOT1L, DSE, DSEL, DSP, DST, DSTYK, DTX3L, DUSP16, DYNC1H1, DYRK2, DYRK3, EARS2, ECE1, EGFR, EHMT1, EIF2AK4, EIF3B, EIF4G1, ELF2, ELFN2, ELMO2, ELP1, EML4, ENTPD4, EP300, EPHA2, EPN2, EPRS1, ERBIN, ERC1, ERRFI1, ESPL1, ESS2, ESYT1, ETV3, EVC, EXOC2, EXOC4, EXOC7, EXOC8, EXT2, EXTL3, FAF2, FAM120C, FAM135A, FAM156B, FAM20C, FAM53B, FAM78A, FANCI, FANCM, FASN, FAT1, FBXL14, FBXL18, FBXO10, FBXO30, FBXO31, FBXO33, FBXO34, FBXO42, FBXO46, FBXW2, FEM1A, FEM1B, FEM1C, FHDC1, FHIP1A, FHIP1B, FICD, FIGN, FIGNL1, FJX1, FKBPL, FLNB, FNDC3A, FNDC3B, FOXK1, FOXK2, FOXN3, FOXO1, FOXO3, FRAT2, FUT1, FYCO1, FZD1, FZD4, FZD5, FZD9, GAK, GALNT2, GAPVD1, GARRE1, GBF1, GCC1, GCN1, GCNT2, GDF11, GEMIN4, GEMIN5, GFOD1, GFOD2, GGA3, GJC1, GLG1, GLI3, GNA12, GNAZ, GOLGA3, GOLGB1, GPAM, GPR107, GPR161, GPR37, GPRIN1, GRAMD4, GREB1, GREB1L, GTF3C1, GTF3C4, GZF1, H6PD, HARBI1, HASPIN, HCFC1, HDHD3, HEATR1, HEATR6, HECTD1, HEG1, HELB, HIP1, HIPK1, HK2, HLCS, HMBOX1, HMGXB3, HPS4, HPS5, HPS6, HRH1, HS6ST1, HS6ST3, HSPA1L, HUWE1, IARS1, ICAM1, ICAM5, ICE1, ICOSLG, IGF1R, IGF2R, IGHMBP2, IKBKB, IL17RA, IL4R, IL6R, INSR, INTS1, INTS5, IP6K1, IPO5, IPO7, IPO8, IPO9, IQGAP1, IQSEC1, IRF2BP2, IRF2BPL, IRGQ, IRS2, ITGA3, ITGA5, ITPKB, ITPKC, ITPR1, ITPR3, ITPRID2, ITPRIP, IVD, JAG2, JARID2, JMJD1C, JMY, JPH1, JRK, JRKL, KANK1, KANK4, KANSL3, KAT6A, KBTBD2, KBTBD6, KBTBD7, KCNC4, KCTD15, KCTD2, KCTD20, KDM2A, KDM3B, KDM5A, KDM5B, KDM5C, KDM6A, KHNYN, KIAA0232, KIAA0319L, KIAA0513, KIAA1549, KIAA1671, KIAA1958, KIDINS220, KIF13A, KIF1B, KIF26A, KIF3B, KIF4A, KLF13, KLF4, KLHL11, KLHL18, KLHL21, KLHL29, KLHL36, KLHL9, KNL1, KPNB1, KSR1, L3MBTL2, LAMB1, LAMC1, LAMC3, LARP1, LARP4B, LARS2, LATS1, LATS2, LCMT2, LEMD3, LHFPL2, LIFR, LIG4, LIMD1, LMTK2, LNPEP, LRATD2, LRIG3, LRP4, LRP6, LRRC14, LRRC37A3, LRRC8A, LRRC8D, LRRC8E, LRRN2, LTBP1, LUZP1, MACF1, MADD, MAML1, MAML3, MAN2A1, MAP1S, MAP2K4, MAP3K3, MAP3K4, MAP3K9, MAP6D1, MAPK4, MAPK6, MAPK7, MAPKBP1, MARCHF6, MARCHF9, MARS2, MARVELD1, MAST2, MAT2A, MBD5, MBP, MBTPS1, MCAM, MCF2L, MCL1, MCM10, MCM2, MCM3AP, MCM6, MECOM, MECP2, MED12, MED13L, MED26, MEGF9, MET, METTL13, METTL16, MEX3C, MFHAS1, MGA, MGAT2, MGAT5, MIB1, MICAL3, MID1, MKI67, MLH3, MLLT1, MLXIP, MLYCD, MMS22L, MN1, MOCS3, MOGS, MPRIP, MRTFB, MSANTD3, MSH6, MSL2, MTCL1, MTCL2, MTERF1, MTF1, MTHFR, MTMR3, MTMR4, MTNAP1, MTOR, MTR, MTUS1, MYBBP1A, MYH10, MYLIP, MYO10, MYO1B, MYO1C, MYO1E, MYO9B, MYORG, MYPN, N4BP1, N4BP3, NACC2, NAT10, NAV1, NAV2, NCAPD2, NCEH1, NCKAP5, NCOA1, NCOA2, NCOA3, NCOA6, NCOR1, NCOR2, NDOR1, NDST1, NEDD9, NEK9, NEO1, NEU3, NEURL4, NF1, NFE2L1, NFIL3, NFKB1, NFRKB, NFYA, NHS, NIPBL, NKRF, NLRC5, NOL4L, NOL6, NOMO1, NOMO2, NOMO3, NOTCH1, NOTCH2, NPAT, NPC1, NR1D2, NR2C2, NR3C1, NRIP1, NSD1, NSD2, NSD3, NSUN2, NT5DC3, NTN1, NUAK1, NUAK2, NUDCD3, NUMA1, NUP155, NUP160, NUP188, NUP210, NUP214, NUP50, NUP98, OGA, OGDH, OGT, OLFM1, ORAI2, OSBPL11, OTUD7B, OTULIN, OXSR1, PALB2, PALLD, PANX1, PAPPA, PAQR4, PASK, PC, PCF11, PCNT, PCNX1, PCNX3, PCYOX1, PDCD11, PDE10A, PDE4DIP, PDGFRB, PDIK1L, PDK3, PDP1, PDPK1, PDPR, PDXK, PDZD8, PEAK1, PEG10, PELO, PER1, PFAS, PFKFB3, PGBD1, PGBD5, PHF12, PHF20, PHF3, PHF8, PHKB, PHLDB1, PHLDB2, PHLPP1, PHLPP2, PHRF1, PI4KB, PIEZO1, PIK3C2B, PIK3CB, PIK3CD, PIK3R4, PIP4K2B, PIP5K1C, PKP4, PLCG1, PLEC, PLEKHA7, PLEKHF2, PLEKHG2, PLEKHG3, PLEKHG4, PLEKHM1, PLEKHM2, PLEKHM3, PLEKHO2, PLXNA1, PLXNA2, PLXNB1, PLXNB2, PLXND1, PMPCA, PODXL, POFUT3, POGK, POGZ, POLE, POLG, POLR1A, POLR1B, POLR2A, POLR2B, POLR3A, PPARGC1A, PPARGC1B, PPFIA1, PPL, PPM1B, PPM1D, PPP1R15B, PPP1R26, PPP1R3B, PPP1R3C, PPP1R9A, PPP2R3A, PPP4R1, PPP4R3A, PPRC1, PRAG1, PRDM15, PRDM2, PRDM4, PRKCE, PRKX, PRMT2IP, PRMT9, PRPF8, PRR12, PRR14L, PRRC2A, PRRC2B, PRRC2C, PRSS23, PSD3, PSMD2, PSME4, PTCH1, PTGFRN, PTGR3, PTK7, PTPN14, PTPN3, PTPRF, PTPRJ, PTPRK, PTPRM, PTPRS, PTRH2, PURB, PWP2, PWWP2B, PXDN, PYGO1, QRICH1, QSOX2, RAB11FIP1, RAB11FIP5, RAB40C, RABGAP1, RAD54L2, RAF1, RAI1, RALGAPB, RANBP2, RANBP6, RAPGEF6, RAPH1, RASAL2, RB1CC1, RBAK, RBM12, RBM12B, RBM14, RBM15, RBM15B, RBSN, RC3H2, RCL1, RCOR1, REPIN1, REST, REXO1, RGMB, RGP1, RGS12, RHOB, RHOBTB1, RHOBTB2, RICTOR, RIF1, RIOX1, RLF, RNF139, RNF144B, RNF19A, RNF213, RNF216, RNF24, RNF26, ROCK2, RPP25, RPRD2, RPS6KA3, RPS6KB1, RPS6KC1, RPTOR, RPUSD2, RRAGC, RREB1, RRP1B, RSBN1L, RTL10, RTL6, RUBCN, RUNDC1, RUSC2, RXRA, SACK1D, SACK1G, SACK1H, SACS, SART3, SASH1, SCAF8, SCARA3, SCRIB, SEC16A, SEC24B, SEC24C, SEL1L3, SEMA6D, SEPHS2, SERTAD1, SERTAD2, SERTAD3, SETD2, SETD5, SETDB1, SETMAR, SETX, SF3B1, SF3B3, SFMBT1, SFMBT2, SGSH, SH3BP4, SH3D19, SH3PXD2A, SHISAL1, SHPK, SHPRH, SHROOM3, SIK2, SIK3, SIN3A, SIPA1L1, SIPA1L3, SKI, SLC12A6, SLC12A7, SLC16A5, SLC22A23, SLC23A2, SLC25A28, SLC25A29, SLC30A1, SLC35E1, SLC35E2B, SLC39A10, SLC45A4, SLC7A1, SLC9A6, SLFN12, SMAD3, SMAD5, SMARCC1, SMCR8, SMG1, SMG6, SMG8, SMURF1, SNAPC4, SNRK, SNRNP200, SNX19, SNX33, SOCS5, SOCS6, SOCS7, SON, SPAG5, SPAG9, SPATA13, SPATA2, SPECC1L, SPEN, SPG11, SPIRE1, SPRY2, SPSB2, SPTAN1, SPTBN1, SRCAP, SRGAP1, SRRM2, SSH1, SSH2, ST3GAL1, ST3GAL2, ST6GAL1, STIL, STIM2, STK35, STX11, STXBP5, SUGP2, SUOX, SUPT6H, SVEP1, SVIL, SYDE1, SYDE2, SYNJ2, TAB2, TACC1, TADA2B, TAF1, TAF1C, TANC2, TASOR, TASOR2, TATDN2, TBC1D16, TBC1D24, TBC1D25, TBC1D2B, TBC1D30, TBC1D4, TBC1D9, TBC1D9B, TBL1X, TCF19, TCF20, TECPR2, TENT4A, TENT5B, TENT5C, TET2, TEX2, TFRC, TGFBRAP1, THADA, THAP11, THAP12, THBS1, THRAP3, THSD4, TICAM1, TIGD5, TIPARP, TJP1, TJP2, TLN1, TLR6, TMCC1, TMEM131L, TMEM186, TMEM203, TMEM223, TMEM231, TMEM51, TMTC1, TNFAIP1, TNFAIP3, TNFAIP8, TNKS, TNPO1, TNRC18, TNRC6A, TNRC6B, TNS1, TNS3, TOGARAM1, TOM1L2, TOMM40L, TOP2A, TOP2B, TOP3A, TOPORS, TOR1B, TP53BP2, TPST1, TRAF3, TRAF6, TRAK1, TRAM2, TRAPPC10, TRAPPC8, TRERF1, TRIB1, TRIM25, TRIM32, TRIM56, TRIO, TRIP12, TRPS1, TRRAP, TSC1, TSC22D1, TSHZ1, TSHZ2, TSPYL1, TTBK2, TTC28, TTF2, TTI1, TTL, TTLL4, TTPAL, TUG1, TULP4, TXNDC11, TYW2, UBE2O, UBE3B, UBE4B, UBN1, UBQLN2, UBR4, UGGT1, UHRF1, ULK1, UNC13B, UNKL, UPF1, UPF2, URB1, URB2, URGCP, USP10, USP19, USP20, USP22, USP24, USP31, USP32, USP34, USP38, USP40, USP42, USP47, USP6NL, USP9X, USPL1, VANGL1, VCL, VCPIP1, VIRMA, VPS13A, VPS13D, VPS18, VPS39, VPS53, VPS54, WDR33, WDR47, WDR81, WDR89, WNK1, WNT6, WRNIP1, WSCD1, WWC2, XPO5, XXYLT1, XYLT1, XYLT2, YLPM1, YTHDC2, YTHDF1, YTHDF2, YTHDF3, ZBED1, ZBED4, ZBED5, ZBED6, ZBTB1, ZBTB10, ZBTB2, ZBTB22, ZBTB26, ZBTB34, ZBTB37, ZBTB38, ZBTB39, ZBTB40, ZBTB45, ZBTB5, ZBTB7B, ZC3H11A, ZC3H12C, ZC3H4, ZC3H7B, ZCCHC14, ZCCHC2, ZDHHC14, ZDHHC23, ZEB2, ZER1, ZFC3H1, ZFHX3, ZFP30, ZFP62, ZFP64, ZFX, ZFYVE26, ZFYVE9, ZHX3, ZKSCAN1, ZKSCAN5, ZMYM3, ZMYND8, ZNF10, ZNF101, ZNF12, ZNF133, ZNF134, ZNF136, ZNF140, ZNF142, ZNF146, ZNF148, ZNF16, ZNF160, ZNF184, ZNF202, ZNF217, ZNF263, ZNF275, ZNF282, ZNF302, ZNF304, ZNF317, ZNF318, ZNF319, ZNF320, ZNF324, ZNF33A, ZNF35, ZNF394, ZNF398, ZNF408, ZNF41, ZNF430, ZNF436, ZNF445, ZNF451, ZNF460, ZNF468, ZNF473, ZNF48, ZNF496, ZNF503, ZNF507, ZNF513, ZNF525, ZNF526, ZNF530, ZNF543, ZNF544, ZNF57, ZNF574, ZNF592, ZNF605, ZNF609, ZNF611, ZNF614, ZNF618, ZNF623, ZNF629, ZNF638, ZNF644, ZNF646, ZNF654, ZNF675, ZNF687, ZNF691, ZNF700, ZNF707, ZNF74, ZNF746, ZNF75A, ZNF761, ZNF765, ZNF778, ZNF8, ZNF800, ZNF808, ZNF813, ZNF823, ZNF83, ZNF831, ZNF839, ZNF845, ZNF865, ZNFX1, ZRANB1, ZSCAN12, ZSCAN29, ZSCAN30, ZSWIM3, ZSWIM6, ZXDA, ZXDB, ZXDC, ZZEF1, ZZZ3

Column: 13059_2023_2862_MOESM2_ESM.xlsx-table_1_DF_target_category-YTHDF2
Caption: Additional file 2. It contains all processed data that was used to plot all the figures in this manuscript and YTHDF target definitions
Genes (1039): A4GALT, ABCC1, ABHD13, ABHD15, ABL1, ABL2, ABRAXAS2, ACP2, ADAR, ADARB1, ADCY3, ADCY7, ADCY9, ADGRA3, ADNP, ADNP2, ADO, ADPGK, ADPRS, AFF1, AGAP1, AHCTF1, AHDC1, AHNAK, AHNAK2, AHRR, AKAP1, AKAP13, ALDH1B1, ALG11, ALG2, ALKBH4, AMBRA1, AMIGO1, AMMECR1L, AMOTL1, AMOTL2, ANKLE2, ANKRD10, ANKRD33B, ANKRD40, AP1G1, AP5B1, APBB2, APOLD1, AR, ARF6, ARFGAP1, ARFGEF3, ARHGAP21, ARHGAP31, ARHGAP32, ARHGAP35, ARID1A, ARID1B, ARID2, ARID5B, ARL4A, ARPC5L, ARRDC3, ARSG, ASB13, ASH1L, ASXL1, ATF7IP, ATG5, ATMIN, ATOSA, ATP11A, ATP9A, ATXN1L, AXIN1, B3GALT6, B3GNT2, B3GNT9, B4GALT7, BACE2, BACH1, BAG5, BAHD1, BAMBI, BCAR1, BCAR3, BCL2L13, BCL7A, BCL9, BCOR, BDNF, BEND3, BFAR, BHLHE40, BICD1, BIRC6, BLTP2, BMP6, BMPR1A, BMPR2, BORCS6, BRD1, BRD3OS, BRI3BP, BTBD7, BTG2, BTN2A1, BTN3A1, BTN3A2, BTN3A3, BYSL, C14orf119, C1orf74, C2CD3, C5orf15, C5orf24, C6orf120, C6orf47, C6orf89, CAMK2G, CAMKK1, CAMSAP1, CANT1, CBFA2T2, CBX2, CBX4, CCN2, CCNT1, CCNT2, CD83, CD99L2, CDC42EP4, CDCA4, CDK12, CDK13, CDKN2B, CDKN2C, CDYL2, CEBPA, CEBPB, CEBPG, CEBPZ, CELSR1, CELSR2, CELSR3, CEMIP2, CENPB, CENPO, CHAC1, CHAMP1, CHD6, CHD7, CHD8, CHML, CHMP1B, CHPF, CHPF2, CHST10, CHST12, CHST14, CHST15, CHST3, CHSY1, CHTF8, CKAP4, CLCF1, CLCN4, CLMP, CLTC, CNNM2, CNST, COA7, COBL, COG1, CPD, CPSF7, CREBBP, CREBZF, CRK, CRKL, CRTC3, CSF1, CSRNP1, CSRNP2, CSTF1, CSTF2T, CTNND1, CXCR4, CYBC1, CYP1B1, CYREN, CYTH3, DACT1, DAG1, DCAF1, DCBLD1, DCLRE1B, DCTN5, DCUN1D2, DDIT4, DDX24, DEDD, DEGS1, DENND5A, DENND5B, DHX33, DIDO1, DIPK2A, DISP1, DIXDC1, DLG5, DLX1, DLX4, DNAJB1, DNAJC14, DNAJC30, DOCK5, DOLK, DSE, DSTYK, DUSP1, DUSP16, DUSP4, DYRK1A, DYRK2, DYRK3, E2F3, EDNRA, EGFR, EHMT1, EIF2B1, ELF3, EME1, EP300, EPHA2, EPHB2, EPM2AIP1, EPN2, EPOP, EPOR, ERC1, ERCC4, ERCC6L2, ERRFI1, ESS2, ETF1, ETS2, ETV3, EVC, EXOSC2, EXT1, EXT2, EXTL3, F2R, F8A1, FADD, FAF2, FAM107B, FAM110C, FAM117B, FAM156B, FAM20B, FAM20C, FAM217B, FAM43A, FAM78A, FARS2, FAT1, FBXL14, FBXL4, FBXO31, FBXO34, FBXO42, FBXO46, FBXW2, FEM1A, FEM1B, FEN1, FHIP1B, FIGN, FIGNL1, FITM2, FJX1, FKBPL, FKRP, FLCN, FOSL2, FOXC2, FOXF1, FOXF2, FOXK1, FOXK2, FOXL2, FOXN3, FOXO1, FOXO3, FRAT2, FRMD8, FRS2, FRYL, FUT1, FUT4, FZD1, FZD2, FZD5, FZD6, FZD7, FZD8, FZR1, GALNT10, GALNT2, GAS1, GCC1, GDF11, GEMIN4, GEMIN5, GFOD1, GGA3, GJC1, GLCCI1, GLT8D1, GNA12, GNA13, GOSR1, GPAT4, GPBP1, GPR161, GPR37, GPR63, GRWD1, GTF2E1, GTF3C4, GTPBP2, H2AX, H6PD, HAPSTR1, HARBI1, HARS2, HASPIN, HDHD3, HEATR6, HECA, HEG1, HES1, HEXIM1, HIP1, HIPK3, HIVEP1, HIVEP2, HLCS, HNRNPF, HOXC11, HOXC13, HPDL, HPS6, HRCT1, HS6ST1, HS6ST3, HSDL1, HSPA13, HSPA1B, HSPA1L, HYAL2, ICAM1, ICE1, ICMT, ICOSLG, IER2, IER3, IER5, IER5L, IGF1R, IKBKB, IL17RA, IL17RB, IL4R, IL6R, IMP3, INHBE, INSR, INTS5, INVS, IP6K1, IQSEC1, IRF2BP2, IRF2BPL, IRS1, IRS2, IST1, ITGA5, ITPRIP, ITPRIPL2, IVD, JAGN1, JUNB, JUND, KANK1, KANK4, KANSL1, KANSL3, KAT6A, KBTBD6, KCTD15, KCTD2, KCTD20, KDM6A, KEAP1, KIAA0040, KIAA0232, KIAA0513, KIAA1549, KIAA1958, KIAA2013, KIF13A, KIF1B, KIF24, KIF3B, KLF13, KLF3, KLF4, KLF6, KLHL18, KLHL21, KLHL26, KLHL36, KLHL9, L3MBTL2, LARP1, LATS1, LATS2, LCMT2, LDLR, LEMD3, LENG9, LGR4, LHFPL2, LHX4, LIMD1, LIMK2, LMBR1, LMTK2, LNPEP, LRFN4, LRIG2, LRP6, LRRC14, LRRC61, LRRC8A, LRRC8C, LRRC8D, LRRC8E, LRRN2, LSM10, MACIR, MAD2L1BP, MAEA, MAGEF1, MAML1, MAML3, MANEA, MANEAL, MAP1S, MAP2K4, MAP3K4, MAPK4, MARS2, MARVELD1, MARVELD2, MAT2A, MBOAT1, MC1R, MCL1, MDM2, MED13, MED13L, MED26, MEGF9, MEIS2, MEPCE, MESD, MET, MEX3D, MFAP3, MFHAS1, MGA, MGAT1, MGAT2, MGAT5, MICAL3, MID1, MID1IP1, MIER3, MN1, MON2, MRAS, MRM2, MRPL34, MRPL57, MRTFB, MSANTD3, MSL2, MSRB1, MTF1, MTHFSD, MTMR4, MTRFR, MUL1, MYC, MYO9B, MYPN, NAA40, NAV1, NCEH1, NCKAP5L, NCOA2, NECAP2, NETO2, NEU3, NFATC3, NFE2L1, NFE2L2, NFIL3, NFYA, NHS, NIF3L1, NLRC5, NME6, NOA1, NOCT, NOTCH1, NOTCH2, NR2F1, NR2F2, NR3C1, NRF1, NRP1, NSD1, NSMCE3, NUAK1, NUAK2, NUDCD3, NUFIP2, NUP153, NUP50, NUP62, NXN, OGDH, OLFM1, OPN3, ORAI2, OSBP, OSBPL2, OTULIN, OXSR1, P2RY6, P3H4, PALM2AKAP2, PANX1, PAQR4, PAQR7, PATZ1, PCBP1, PCF11, PCNX1, PCNX3, PCYOX1, PDE10A, PDF, PDGFA, PDP2, PDPK1, PDPR, PEAK1, PEG10, PEX13, PFKFB3, PGBD1, PHF12, PHF20, PHF23, PHLDB2, PHLPP2, PI4KB, PIAS1, PIGM, PIGV, PIK3C2B, PIK3R4, PIP4K2B, PIP4K2C, PIP5K1C, PISD, PITX1, PLA2G15, PLAGL1, PLAGL2, PLEKHF2, PLEKHM1, PLXNA2, PMM2, PMS2, PNMA1, PODXL, POFUT1, POGK, POGZ, POLR3H, PPARGC1A, PPARGC1B, PPM1B, PPM1D, PPP1R15B, PPP1R26, PPP2R2D, PPP4R1, PPP4R3A, PPRC1, PRAG1, PRCC, PRDM4, PRKX, PRLR, PRMT2IP, PRMT6, PRMT9, PRR3, PRR5L, PRSS23, PRUNE1, PSKH1, PTCH1, PTGR3, PTPRJ, PTRH2, PURB, PWWP2B, PXDN, PYGO1, PYGO2, QSER1, QSOX2, QTRT2, RAB11FIP5, RAB40C, RAB9A, RAF1, RAI1, RAP2B, RASAL2, RBM12, RBM12B, RBM15, RBM15B, RBM38, RBSN, RCOR1, RDH13, REPIN1, RGMB, RHOB, RHOBTB2, RHOF, RHOU, RHOV, RIC8A, RIOX1, RIPK1, RMI2, RNF111, RNF139, RNF145, RNF182, RNF213, RNF24, RNF26, ROR2, RPP25, RPRD1B, RPRD2, RPS6KB1, RPUSD2, RRAGA, RREB1, RRP1B, RSBN1L, RTL10, RTL6, RTL8B, RTN4R, RUNDC1, RUNX1, RUSC2, SACK1D, SACK1G, SACS, SCAF8, SCARA3, SCO1, SDC1, SEC16A, SEC61A1, SEMA4B, SEPHS2, SERTAD1, SERTAD2, SERTAD3, SETD2, SETX, SGMS1, SGMS2, SGSH, SH3BP4, SH3PXD2A, SH3PXD2B, SH3TC1, SHPK, SHROOM3, SIAH1, SIAH2, SIK3, SIN3A, SIPA1L1, SIPA1L3, SIRAL2, SIX4, SIX5, SKIL, SLC10A3, SLC12A7, SLC15A4, SLC16A1, SLC16A5, SLC16A6, SLC1A4, SLC22A23, SLC22A5, SLC25A28, SLC25A29, SLC25A37, SLC25A43, SLC26A2, SLC2A6, SLC30A1, SLC31A2, SLC33A1, SLC35C1, SLC35E1, SLC35E2B, SLC37A3, SLC45A4, SLC61A1, SLC67A2, SLC7A1, SMAD3, SMAD6, SMAD7, SMCR8, SMG8, SMPD1, SMURF1, SNAP47, SNX19, SNX33, SOCS2, SOCS3, SOCS5, SON, SOX12, SOX4, SP1, SP3, SPART, SPATA13, SPATA2, SPIN1, SPPL3, SPRED2, SPSB1, SPTBN1, SRXN1, SSH1, SSH2, ST3GAL1, ST3GAL2, STEAP3, STIL, STK35, STS, STX6, SUGP2, SYDE1, SYDE2, SYNJ2, SYNRG, TAB2, TACC2, TADA2B, TAF1C, TAF5L, TAF7, TANC2, TAPT1, TASOR2, TATDN2, TBC1D10B, TBC1D14, TBC1D16, TBC1D24, TBC1D9, TBC1D9B, TBCC, TBL1X, TBX3, TCF19, TCF20, TENT4A, TENT5A, TENT5B, TENT5C, TET2, TET3, TEX10, TEX2, TGIF2, THADA, THAP11, THAP12, THAP7, THBS1, TICAM1, TIGD5, TIMM22, TIMM8A, TIPARP, TLCD3A, TLNRD1, TM2D2, TM9SF1, TMCC1, TMED7-TICAM2, TMEM11, TMEM115, TMEM127, TMEM168, TMEM170A, TMEM185B, TMEM186, TMEM203, TMEM223, TMEM250, TMEM37, TMEM43, TMEM51, TMEM97, TNFAIP1, TNFAIP3, TNFRSF10B, TNFRSF21, TNFSF9, TNRC18, TNS3, TOB2, TOMM40L, TOR1AIP1, TOR1AIP2, TOR1B, TOR3A, TPBG, TRAF4, TRAF6, TRAK1, TRERF1, TRIB1, TRIM32, TRIM56, TRIO, TRIP12, TRPS1, TRRAP, TRUB2, TSC22D1, TSC22D2, TSFM, TSHZ1, TSHZ2, TSKU, TSPAN17, TSPYL1, TSPYL4, TTC28, TTI1, TTL, TTPAL, TUBB6, TUG1, TULP4, TXNDC11, UBAP1, UBE2Q1, UBE3B, UBIAD1, UBL4A, UBQLN2, UBTD2, UMPS, UNC13B, UQCC4, URB1, URB2, URGCP, USF1, USP10, USP30, USP31, USP38, USP6NL, USP9X, VANGL1, VASN, VCF1, VCPIP1, VDR, VEGFA, VIRMA, VOPP1, VPS18, VPS39, WDCP, WDR26, WDR47, WDR6, WDR81, WDR82, WSCD1, XXYLT1, XYLT1, YOD1, YTHDF1, YTHDF2, YTHDF3, ZBED1, ZBED4, ZBED5, ZBED8L, ZBTB10, ZBTB2, ZBTB22, ZBTB24, ZBTB35, ZBTB37, ZBTB38, ZBTB39, ZBTB44, ZBTB5, ZBTB6, ZBTB7B, ZC3H12C, ZC3H4, ZCCHC14, ZCCHC2, ZCCHC3, ZCCHC8, ZDHHC3, ZDHHC5, ZDHHC7, ZFHX3, ZFP36, ZFP36L2, ZFP64, ZFX, ZHX3, ZIC5, ZKSCAN1, ZKSCAN5, ZMYND8, ZNF12, ZNF121, ZNF124, ZNF136, ZNF140, ZNF142, ZNF146, ZNF148, ZNF160, ZNF202, ZNF217, ZNF275, ZNF281, ZNF286A, ZNF292, ZNF317, ZNF318, ZNF319, ZNF322, ZNF324, ZNF35, ZNF398, ZNF445, ZNF451, ZNF460, ZNF468, ZNF473, ZNF496, ZNF503, ZNF507, ZNF513, ZNF525, ZNF526, ZNF543, ZNF544, ZNF562, ZNF581, ZNF592, ZNF623, ZNF629, ZNF641, ZNF646, ZNF672, ZNF687, ZNF689, ZNF691, ZNF700, ZNF707, ZNF746, ZNF764, ZNF765, ZNF776, ZNF778, ZNF8, ZNF800, ZNF831, ZNF841, ZNF865, ZNFX1, ZRANB1, ZSCAN12, ZSCAN29, ZSWIM1, ZSWIM4, ZSWIM6, ZXDB, ZXDC

Column: 13059_2023_2862_MOESM2_ESM.xlsx-table_1_DF_target_category-YTHDF3
Caption: Additional file 2. It contains all processed data that was used to plot all the figures in this manuscript and YTHDF target definitions
Genes (1210): A4GALT, AARS1, ABCC1, ABHD13, ABL1, ABL2, ACVR1, ADAR, ADAT1, ADCY3, ADCY7, ADCY9, ADIPOR2, ADNP, ADNP2, ADO, ADPGK, ADRA1B, AFAP1, AFF1, AFTPH, AGAP1, AGPAT3, AHCTF1, AHDC1, AHNAK, AHNAK2, AHRR, AKAP1, AKAP13, ALDH1B1, ALG2, ALKBH4, ALMS1, AMBRA1, AMIGO1, AMMECR1L, AMOTL1, AMOTL2, ANKLE2, ANKRD10, ANKRD11, ANKRD17, ANKRD27, ANKRD28, ANKRD33B, ANKRD40, ANKRD52, ANKRD9, ANKS6, AP1G1, AP3M2, AP5B1, AP5M1, APBB2, APC, ARF6, ARFGAP1, ARHGAP11A, ARHGAP17, ARHGAP21, ARHGAP32, ARHGAP35, ARHGAP5, ARHGEF12, ARHGEF7, ARID1A, ARID1B, ARID2, ARID5B, ARL4A, ARL4C, ARL4D, ARPC5L, ARSG, ASB13, ASB6, ASB8, ASH1L, ASXL1, ASXL2, ATF7IP, ATMIN, ATP11A, ATP9A, ATXN1, ATXN1L, ATXN7L3, ATXN7L3B, B3GALT6, B3GNT2, B3GNT9, B4GALT7, BACH1, BAG5, BAMBI, BCL2L1, BCL7A, BCL9L, BCOR, BHLHE40, BICD1, BIRC6, BLOC1S3, BLTP2, BMP6, BPTF, BRD3, BRD3OS, BRPF1, BTBD3, BTBD7, BTN3A1, BTN3A2, BTN3A3, C10orf88, C14orf119, C19orf12, C1orf216, C1orf74, C2orf42, C2orf69, C6orf47, C6orf89, CABLES1, CAMK2G, CAMKK1, CAMSAP1, CAMSAP2, CAND1, CANT1, CASKIN2, CBFA2T2, CBX2, CBX4, CCDC127, CCDC14, CCNF, CCNT1, CCNT2, CD83, CD99L2, CDC42EP3, CDC42EP4, CDCA4, CDK12, CDK13, CDKL5, CDKN2C, CDR2, CDYL, CEBPA, CEBPB, CEBPG, CELSR2, CELSR3, CENPB, CENPF, CENPL, CENPO, CEP250, CEP350, CHAC1, CHAMP1, CHD8, CHD9, CHML, CHPF, CHPF2, CHST12, CHST14, CHST15, CHST3, CHSY1, CIC, CISH, CKAP5, CLCF1, CLCN4, CLEC16A, CLIP1, CLMP, CLN8, CLTCL1, CNNM2, CNNM4, CNOT1, CNOT12, CNST, CPD, CPSF7, CREBZF, CRK, CRKL, CRTC3, CSF1, CSRNP1, CSRNP2, CSTF1, CSTF2T, CTNND1, CTTNBP2NL, CUX1, CXCR4, CXXC4, CXXC5, CYBC1, CYP1B1, CYP2U1, CYREN, DAG1, DAGLB, DBF4, DCAF5, DCLRE1B, DCTN5, DCUN1D2, DDHD1, DDX23, DDX6, DEDD, DEDD2, DEGS1, DENND5A, DGCR2, DGKD, DHX33, DHX8, DIDO1, DIPK2A, DIRAS1, DISP1, DIXDC1, DLG5, DLX1, DLX4, DMWD, DMXL1, DMXL2, DNAJC14, DNAJC16, DNAJC30, DNAJC5, DOCK5, DOLK, DOT1L, DSE, DSEL, DUSP16, DUSP4, DYNC1H1, DYRK1A, DYRK2, E2F2, E2F3, EARS2, EGFR, EHD1, EHMT1, EIF4G1, ELF1, ELF2, ELF3, ELK4, ELOA, ENG, EPHA2, EPM2AIP1, EPOP, EPOR, ERBB2, ERC1, ERCC4, ERCC6L2, ERLIN1, ERRFI1, ESS2, ETV3, EXOC8, EXOSC6, EXT1, EXTL3, F2R, FADD, FAF2, FAM110B, FAM120B, FAM135A, FAM156B, FAM168A, FAM20B, FAM20C, FAM217B, FAM43A, FAM53B, FAM78A, FANCM, FASN, FASTKD3, FAT1, FBXL14, FBXL18, FBXL19, FBXL4, FBXL5, FBXO30, FBXO31, FBXO34, FBXO42, FBXO46, FBXO5, FBXW2, FEM1A, FEM1B, FEM1C, FEN1, FGFBP1, FHDC1, FHIP1A, FHIP1B, FIGN, FIGNL1, FJX1, FKBPL, FLVCR2, FOSL2, FOXC1, FOXF1, FOXF2, FOXK1, FOXK2, FOXL2, FOXM1, FOXN3, FOXO1, FOXO3, FRAT2, FRMD6, FRMD8, FRS2, FRYL, FUT1, FZD1, FZD2, FZD5, FZD9, FZR1, GALNT2, GAPVD1, GAS1, GATA2, GATAD2A, GCC1, GCNT1, GCNT2, GDF11, GEMIN4, GEMIN5, GFOD2, GGA3, GJC1, GLCCI1, GLCE, GLG1, GNA12, GNAZ, GOLGA3, GOLGB1, GON4L, GOSR1, GPBP1, GPR161, GTF3C4, GTPBP2, H2AX, H6PD, HAPSTR1, HARBI1, HASPIN, HCFC1, HDHD3, HEATR1, HECA, HECTD1, HEG1, HEXIM1, HIP1, HIPK2, HIVEP2, HOXC11, HOXC6, HOXD8, HPDL, HPS4, HPS6, HR, HRCT1, HS6ST3, HSPA12A, HSPA13, HUWE1, HYAL2, ICAM1, ICMT, ICOSLG, IER2, IER5, IER5L, IFIT5, IGF1R, IL6R, INSR, INTS5, IP6K1, IPO9, IPPK, IQSEC1, IRF2BP2, IRS2, ISG20L2, IST1, ITGA3, ITGA5, ITPKB, ITPRID2, ITPRIP, ITPRIPL2, IVD, JAG2, JDP2, JMJD1C, JOSD1, JPH1, JPH2, JUNB, JUND, KANK2, KANK4, KANSL1, KANSL3, KAT6A, KBTBD2, KBTBD6, KCNC4, KCNS3, KCTD1, KCTD11, KCTD2, KCTD20, KCTD21, KDM2A, KDM3B, KDM5A, KDM6A, KHNYN, KIAA0040, KIAA0232, KIAA0513, KIAA1549, KIAA1671, KIAA1958, KIAA2013, KICS2, KIDINS220, KIF13A, KIF1B, KIF3B, KLF11, KLF13, KLF4, KLF7, KLHL13, KLHL15, KLHL18, KLHL21, KLHL22, KLHL26, KLHL29, KNL1, L3MBTL2, LARP1, LARS2, LATS1, LATS2, LDLR, LHX4, LIG4, LIMK2, LMTK2, LNPEP, LRFN4, LRP12, LRP4, LRRC14, LRRC61, LRRC8A, LRRC8D, LRRN2, LSM10, LUZP1, MACF1, MAEA, MAML1, MANEAL, MAP1S, MAP2K4, MAP3K10, MAP3K3, MAP3K9, MAPK4, MAPK6, MAPK7, MAPKBP1, MARS2, MARVELD1, MB21D2, MBD3, MBOAT1, MBP, MBTPS1, MC1R, MCL1, MDM2, MECP2, MED13, MED13L, MED26, MEGF9, MEIS2, MEPCE, MET, METRNL, METTL16, MEX3A, MEX3C, MEX3D, MFAP3, MFHAS1, MGA, MGAT1, MGAT2, MGAT5, MID1, MIER3, MINPP1, MIS12, MKI67, MKX, MLLT1, MLXIP, MN1, MOB3A, MOGS, MRM2, MRTFB, MSANTD3, MSH6, MSL1, MSL2, MSRB1, MTCL2, MTF1, MTHFR, MTMR3, MTMR4, MTPAP, MTRFR, MTUS1, MUL1, MYC, MYLIP, MYO10, MYO9A, MYO9B, MYORG, MYPN, NAA40, NACC2, NAGLU, NAV1, NCEH1, NCKAP5, NCKAP5L, NCOA1, NCOA6, NCOR1, NCR3LG1, NDE1, NDOR1, NDST1, NEO1, NETO2, NEU3, NFATC3, NFE2L1, NFE2L2, NFIC, NFIL3, NFYA, NHS, NIPBL, NKD2, NKRF, NLGN2, NME6, NMT1, NOL6, NOTCH2, NPAT, NR1D2, NR2F1, NR2F2, NR2F6, NR3C1, NR3C2, NRBF2, NRIP1, NRP1, NSD1, NSD2, NT5DC3, NUAK1, NUAK2, NUDCD3, NUFIP2, NUP153, NUP214, NUP50, NUP62, NXN, NXT1, OGDH, OLFM1, OLFML1, OLFML2A, OPN3, OSBP, OSBPL11, OSBPL2, OXSR1, P2RY6, PABIR1, PAFAH2, PALB2, PALM2AKAP2, PAN3, PANX1, PAQR4, PAQR7, PATZ1, PAX9, PCYOX1, PDE10A, PDE7A, PDF, PDGFA, PDP2, PDPR, PDZD8, PEAK1, PEG10, PELO, PER1, PFKFB3, PGBD1, PHETA2, PHF12, PHF13, PHF20, PHF23, PHF3, PHLDB2, PHLPP2, PI4KB, PIGC, PIGV, PIGW, PIK3C2B, PIK3CB, PIK3R4, PIP4K2B, PIP5K1C, PITX1, PKP4, PLA2G15, PLAGL2, PLCG1, PLEC, PLEKHF2, PLEKHG2, PLEKHG3, PLEKHM2, PLXNA2, PLXND1, PMM2, PODXL, PODXL2, POFUT3, POFUT4, POGK, POLR1A, POLR3H, PPARGC1A, PPARGC1B, PPIL2, PPM1B, PPM1D, PPP1R15B, PPP1R26, PPP1R9A, PPP1R9B, PPP4R1, PPRC1, PRCC, PRDM4, PRKD3, PRKX, PRLR, PRMT2IP, PRMT6, PRPF4, PRR12, PRR5L, PRRC2A, PRRC2B, PRSS23, PRUNE1, PSME4, PTCH1, PTGFRN, PTGR3, PTPN12, PTPN14, PTPN3, PTPRJ, PURB, PVR, PWP2, PWWP2B, PXDN, PYGO1, PYGO2, QRICH1, QSER1, QSOX2, RAB11FIP1, RAB11FIP2, RAB11FIP5, RAB20, RAB30, RAB3D, RAB40C, RABEP1, RAF1, RAI1, RALGDS, RANBP10, RAP2A, RAP2B, RAPH1, RASAL2, RBM12, RBM15, RBM15B, RBM38, RCL1, RCOR1, REPIN1, REST, REV1, REXO1, RGMB, RGP1, RHOB, RHOBTB1, RHOBTB2, RHOV, RIC8A, RIPK1, RLF, RMI2, RNF111, RNF139, RNF144B, RNF168, RNF169, RNF182, RNF185, RNF213, RNF24, RNF26, RNPEPL1, ROR2, RPP14, RPP25, RPRD2, RPS6KB1, RPTOR, RPUSD2, RRAGA, RREB1, RSAD1, RTL10, RTL6, RTN4R, RUNDC1, RUSC2, RXRA, S100PBP, SACK1D, SACK1H, SCAF8, SCARA3, SDC1, SDF2, SEC16A, SEC22A, SEC61A1, SEMA6D, SENP5, SEPHS2, SERTAD2, SERTAD3, SETBP1, SETD2, SETD5, SETDB1, SETMAR, SETX, SF3B3, SFMBT1, SFMBT2, SGMS1, SGMS2, SGSH, SH2D4A, SH3BP4, SH3PXD2A, SH3PXD2B, SH3TC1, SHISAL1, SHROOM3, SIAH2, SIK2, SIK3, SIN3A, SIPA1L1, SIX4, SKI, SKIL, SLC10A3, SLC12A7, SLC16A5, SLC25A28, SLC25A29, SLC25A37, SLC25A51, SLC26A2, SLC29A2, SLC30A1, SLC33A1, SLC35C1, SLC35E1, SLC35E2B, SLC37A3, SLC38A10, SLC5A3, SLC61A1, SLC66A1, SLC7A1, SLFN12, SLMAP, SMAD1, SMAD3, SMAD6, SMAD7, SMCR8, SMG8, SMPD1, SMURF1, SNAP47, SNIP1, SNRK, SNX13, SNX33, SOCS3, SOCS4, SOCS5, SON, SOS1, SOX12, SOX4, SP3, SPATA13, SPATA2, SPECC1, SPECC1L, SPEN, SPIN3, SPPL3, SPRED2, SPRY2, SPSB1, SPSB2, SPTBN1, SRC, SRCAP, SRRM2, SRXN1, SSH1, ST3GAL1, ST3GAL2, ST6GAL1, STIM2, STK35, SUGP2, SUOX, SUV39H1, SV2B, SYDE1, SYNC, SYNPO, SYNRG, SYT12, TAB2, TACC2, TADA2B, TAF4B, TAF5L, TAF7, TANC1, TANC2, TAPT1, TASOR, TASOR2, TATDN2, TBC1D10B, TBC1D16, TBC1D24, TBC1D25, TBC1D9B, TBCC, TBL1X, TBX3, TCF19, TCF20, TCIM, TEF, TENT4A, TENT5A, TENT5B, TENT5C, TET3, TEX10, TEX2, TGIF1, THADA, THAP11, THAP7, THBS1, TICAM1, TIFA, TIGD5, TIMM8A, TIPARP, TIPE1, TIRAP, TLCD3A, TM2D2, TMCC1, TMED7-TICAM2, TMEM11, TMEM115, TMEM127, TMEM170A, TMEM177, TMEM185B, TMEM186, TMEM187, TMEM203, TMEM223, TMEM231, TMEM250, TMEM268, TMEM37, TMEM43, TMEM51, TNFAIP1, TNFRSF10A, TNFRSF10B, TNFRSF1A, TNFSF9, TNRC18, TNRC6A, TNRC6B, TNS3, TOB1, TOB2, TOM1L2, TOMM40L, TOR1AIP2, TOR1B, TOR4A, TPBG, TRAF3, TRAF3IP2, TRAF4, TRAF6, TRAK1, TRAM2, TRERF1, TRIB1, TRIM13, TRIM26, TRIM32, TRIM56, TRIO, TRIP12, TRPS1, TRRAP, TSC22D1, TSC22D2, TSHZ1, TSHZ2, TSKU, TSPAN14, TSPAN17, TSPYL1, TSPYL4, TTC28, TTC9, TTI1, TTL, TTLL4, TTPAL, TUBB6, TUG1, TULP4, TUSC1, TXNDC11, TXNDC15, UBE2O, UBE2Q1, UBE2R2, UBE3A, UBE3B, UBL4A, UBN1, UBQLN2, UBTD2, UNKL, UPF1, UPF2, UQCC4, URB1, URB2, URGCP, USP10, USP19, USP31, USP34, USP38, USP42, USP47, USP54, USP6NL, USP9X, USPL1, VANGL1, VCF1, VCPIP1, VEGFA, VIRMA, VOPP1, VPS18, VPS37B, VPS39, VPS53, WBP1L, WDCP, WDFY3, WDR26, WDR27, WDR5B, WDR6, WDR89, WNK1, WNT6, WSCD1, XXYLT1, XYLT1, YEATS2, YTHDF1, YTHDF2, YTHDF3, ZBED1, ZBED4, ZBED6, ZBED8L, ZBTB10, ZBTB2, ZBTB22, ZBTB24, ZBTB25, ZBTB34, ZBTB35, ZBTB38, ZBTB39, ZBTB4, ZBTB40, ZBTB45, ZBTB5, ZBTB6, ZBTB7A, ZBTB7B, ZC3H4, ZCCHC14, ZCCHC2, ZCCHC3, ZDHHC14, ZDHHC5, ZDHHC7, ZEB2, ZFC3H1, ZFHX3, ZFP30, ZFP36L2, ZFP64, ZFX, ZFYVE26, ZHX1, ZHX3, ZIC5, ZKSCAN1, ZKSCAN2, ZKSCAN3, ZMYM1, ZMYND8, ZNF12, ZNF121, ZNF134, ZNF146, ZNF148, ZNF175, ZNF197, ZNF202, ZNF239, ZNF248, ZNF254, ZNF263, ZNF275, ZNF281, ZNF3, ZNF317, ZNF322, ZNF324, ZNF35, ZNF398, ZNF445, ZNF451, ZNF460, ZNF473, ZNF496, ZNF503, ZNF518A, ZNF526, ZNF529, ZNF544, ZNF556, ZNF561, ZNF562, ZNF566, ZNF57, ZNF579, ZNF584, ZNF592, ZNF609, ZNF623, ZNF629, ZNF644, ZNF646, ZNF672, ZNF680, ZNF687, ZNF689, ZNF700, ZNF707, ZNF75A, ZNF768, ZNF776, ZNF783, ZNF8, ZNF805, ZNF808, ZNF813, ZNF821, ZNF831, ZNF865, ZNFX1, ZRANB1, ZSCAN12, ZSCAN29, ZSWIM1, ZSWIM4, ZSWIM6, ZXDA, ZXDB, ZXDC, ZYG11A, ZZZ3
